Paper: PMC13214051 (part 1 of 2)
Gene lists read by software from the paper's tables and supplementary files (Rummagene). Names were converted to human gene symbols, whatever the organism studied; row order is not kept.

Column: pnas.2519235123.sd02.xlsx-ER-proximal_translatome-Ensemble_Gene_ID
Genes (299): LAMB1, FZD5, CDC45, DDOST, NUCB2, PGM2, UGGT1, CDH1, NOC4L, SLC7A1, TMEM259, SLC38A2, QSOX2, GJA1, CANX, SLC39A10, ADAMTS3, CACNA2D2, NTN1, EDIL3, HEXA, TM9SF3, COL14A1, COL2A1, CD151, FBLN1, ARSK, GLG1, SLC29A1, TMX1, KPNB1, PTPRS, NUDT9, SCYL1, HSPG2, GJB2, FKBP10, SUMF2, TBC1D32, DPH2, LDLR, NOTCH1, UTP14A, TTC13, UXS1, KIRREL1, NPC1, IL27RA, SULF2, SLC4A2, NRP2, HDGFL2, AP1B1, DPP3, APLP1, CILP2, PRR36, FRAS1, PLTP, SLC1A5, MOGS, CLSTN1, EMILIN2, PCYOX1L, GPC6, DDX42, QSOX1, TSC22D3, GUSB, FZD7, GAB1, P4HA2, FNDC1, NID1, ADGRE5, EPHA2, FBN2, TELO2, HSPA5, TMEM161A, PLCB3, SCARB2, COL18A1, SMARCC1, EPHA4, SUN2, SEC61A1, SIL1, ATP1B1, UTP6, CLUH, ADAM15, BHLHE40, SERPINH1, CLGN, PIGK, UTS2R, UPF1, RAD23A, GALNT7, NUCB1, LIPA, PDIA5, RRP1, CAND2, SEMA3A, LAMB2, VCAN, SLC19A1, FREM2, UHRF1, EMC1, LRPAP1, PODXL, LBR, PSAP, CPVL, NCAPD2, CCDC8, APP, COL6A1, PLOD1, RPN2, AAAS, IGF2R, SUSD5, PLAT, RRP12, FBN1, MCM5, SLC12A9, UNC5C, GGCX, HS6ST2, DDX54, LAMA1, PCDH19, ACE, FN1, CSPG5, SUSD1, NEO1, AARS1, COL4A1, FSTL1, OBSL1, NDNF, CLCN7, GPC4, CRIM1, ROBO2, CITED1, CD320, NAGLU, LRSAM1, FBLN5, ARHGDIG, CKAP4, EFEMP1, B4GAT1, RCN1, SSR1, ELOVL6, MYBBP1A, CRELD2, CNDP2, NOTCH3, PDIA4, FZD8, DTNA, ADAMTS1, NOMO2, MEN1, AGRN, NRCAM, PCDHGC4, RAB11FIP1, KRI1, HMBS, SIAE, DAG1, NOTCH2, F2R, PCDHGC3, XAB2, B3GLCT, PCDHGA11, MCAM, SERPINB6, PTPRF, TSC2, SCARB1, LMBRD1, BRAT1, CTSC, ALG6, TMEM214, DSC2, QTRT1, ERP44, CLSTN3, CALR, SLC2A4RG, SMOC1, FHOD1, PLOD3, NID2, ANKEF1, ANKZF1, OS9, MCM7, ARHGEF1, HSP90B1, TIMM50, MPI, PIGO, SSRP1, SNUPN, CDON, ATP1A1, CDH2, FLT1, CTSA, GPC3, RBM47, LAMA4, PLAC1, ADGRL3, SART1, LEMD3, SLC33A2, COCH, CTSL, IGSF8, TNC, SPON1, CPE, COL4A6, COL4A2, DSG2, DLL3, GAA, POMT1, CTSV, HSP90AB1, CADM4, BCL6B, GANAB, MAP7, GALNT2, NAA10, IGFBP5, FLVCR1, NRP1, STT3A, LTBP1, COL6A2, UBXN8, ULBP3, CYP20A1, PTK7, ZNF512B, NUP210, RDH14, COPB2, LRP10, PCSK5, DSC3, PACC1, MIA3, OLFML2B, CADM1, GPAT3, SSU72, RPN1, KCTD17, SLC39A14, COG4, PLPP3, PPP1R12C, BMPER, ACTN1, PRKCSH, TMEM132A, NCAM1, RANGAP1, DIPK2A, PLBD2, ERAP1, HTRA1, G0S2, ANAPC5, PPIC, CLCN5, LOXL2, MAGED1, POLD1, PARD3B, IRGQ

Column: pnas.2519235123.sd02.xlsx-ER-proximal_translatome-Gene_name
Genes (298): PCDH19, DLL3, ADGRE5, SERPINH1, CITED1, ATP1B1, DPP3, FN1, KCTD17, EPHA2, DSC3, UXS1, ADAMTS1, GLG1, POMT1, PACC1, PPIC, MCAM, NID2, IRGQ, FBN2, EMC1, EDIL3, OS9, LRPAP1, LRP10, MYBBP1A, HTRA1, RCN1, CTSV, APLP1, SEC61A1, CPE, ERAP1, GGCX, FHOD1, QSOX1, CYP20A1, PCSK5, GJA1, PLOD3, CDH2, COL4A2, NUP210, FRAS1, PTPRF, LMBRD1, SLC39A10, NRP2, ARHGDIG, LRSAM1, CACNA2D2, SULF2, PLPP3, LIPA, GPC4, AGRN, NRCAM, DTNA, TNC, CDH1, PSAP, LOXL2, NOC4L, SNUPN, UBXN8, COL2A1, MOGS, ELOVL6, COPB2, AARS1, ANKEF1, LDLR, NCAM1, TMEM132A, COL4A1, SLC4A2, LBR, SSRP1, VCAN, NUCB2, CLUH, MPI, DIPK2A, TMX1, PIGO, SUSD1, SART1, LEMD3, PGM2, NRP1, TMEM259, CRELD2, SPON1, PCDHGA11, F2R, BCL6B, SLC39A14, PDIA4, LAMA4, COL6A2, QSOX2, CLCN7, CILP2, CLGN, SLC2A4RG, SMARCC1, CTSL, UPF1, GALNT2, SLC33A2, TMEM214, SCARB2, RRP12, POLD1, PLTP, SIL1, NEO1, EMILIN2, CPVL, PIGK, DDX42, MAGED1, CADM4, CDC45, SLC19A1, COL18A1, PTK7, MIA3, ADAMTS3, PLAT, UGGT1, ARSK, PLOD1, CTSA, HSP90AB1, HEXA, KIRREL1, TSC22D3, FBLN1, DSG2, BMPER, GPC3, PLAC1, NTN1, PTPRS, SLC1A5, PRKCSH, LAMB2, RRP1, MCM7, PCYOX1L, SEMA3A, RPN1, GPC6, FKBP10, EFEMP1, CKAP4, PODXL, NDNF, SMOC1, DDOST, TMEM161A, SUN2, CD320, TELO2, UTP14A, ANKZF1, ZNF512B, COL14A1, HS6ST2, SLC12A9, FZD7, HSP90B1, ULBP3, PCDHGC4, CCDC8, LAMB1, FZD5, RPN2, PARD3B, GAA, IGF2R, FLT1, UHRF1, TTC13, UTS2R, SSR1, CLSTN3, BHLHE40, ACTN1, DPH2, HMBS, SLC29A1, IGSF8, DDX54, PRR36, CADM1, FREM2, NUCB1, NID1, BRAT1, KRI1, COL6A1, CALR, ROBO2, GUSB, SCARB1, SERPINB6, NOTCH3, SUMF2, TSC2, ALG6, ANAPC5, STT3A, UTP6, CTSC, MCM5, TM9SF3, NOMO2, PLCB3, ARHGEF1, GPAT3, CANX, TBC1D32, CDON, FSTL1, NOTCH2, CAND2, XAB2, AP1B1, COL4A6, FZD8, P4HA2, G0S2, SLC38A2, CD151, AAAS, SLC7A1, DSC2, OBSL1, PCDHGC3, APP, FBLN5, FBN1, SCYL1, QTRT1, NPC1, ADGRL3, B4GAT1, NUDT9, OLFML2B, CLCN5, SUSD5, TIMM50, RAD23A, SIAE, RDH14, CRIM1, ADAM15, UNC5C, GJB2, GAB1, FLVCR1, DAG1, KPNB1, ACE, SSU72, LTBP1, HSPA5, FNDC1, COG4, NAA10, PPP1R12C, PLBD2, ERP44, GALNT7, RANGAP1, NAGLU, GANAB, B3GLCT, CLSTN1, MEN1, RAB11FIP1, MAP7, CSPG5, HSPG2, NOTCH1, CNDP2, ATP1A1, IL27RA, RBM47, COCH, IGFBP5, EPHA4, LAMA1, PDIA5, NCAPD2

Column: pnas.2519235123.sd02.xlsx-Newly_discovered_mRNAs-Ensemble_Gene_ID
Genes (177): SEMA3A, SERPINB6, ERAP1, CCDC8, FBLN5, FNDC1, NRP2, CDH1, EDIL3, SART1, CDC45, SLC12A9, DDX42, TNC, PCDH19, CAND2, ANAPC5, UTS2R, SMARCC1, POLD1, COG4, SPON1, HSP90AB1, UTP6, PCDHGA11, DTNA, ACTN1, ATP1B1, LAMA4, BRAT1, SLC33A2, FLVCR1, HTRA1, NOTCH3, IGFBP5, SCYL1, MCM7, TELO2, NDNF, NID2, AARS1, MAP7, SIL1, EMILIN2, LRSAM1, CLCN5, SLC2A4RG, NAA10, TIMM50, G0S2, FLT1, CLUH, MYBBP1A, ZNF512B, SUSD1, TSC22D3, CNDP2, GAB1, ANKEF1, LEMD3, RBM47, BMPER, ARSK, SSRP1, PLAC1, NRCAM, FBLN1, PRR36, ADAMTS3, APLP1, EFEMP1, GPC6, BCL6B, LBR, RAD23A, RAB11FIP1, AAAS, HMBS, SMOC1, PLCB3, ACE, DLL3, TSC2, COL2A1, CSPG5, KRI1, UXS1, CRIM1, NCAPD2, SIAE, CILP2, LAMA1, PCDHGC4, UTP14A, UHRF1, PODXL, XAB2, FZD8, KCTD17, PGM2, B3GLCT, NTN1, FBN1, NUDT9, ADGRE5, PARD3B, RANGAP1, NOC4L, DPH2, TMEM214, LOXL2, OBSL1, IL27RA, ROBO2, ULBP3, PCYOX1L, NRP1, UPF1, OLFML2B, FZD7, DIPK2A, BHLHE40, ARHGDIG, PLPP3, PPP1R12C, TBC1D32, CLSTN3, MEN1, ADGRL3, CTSV, TMEM132A, DDX54, KPNB1, LRP10, ANKZF1, RDH14, GPAT3, POMT1, F2R, CITED1, FHOD1, SSU72, FREM2, MPI, CADM4, DPP3, AP1B1, NAGLU, COL14A1, CACNA2D2, GJB2, FRAS1, RRP1, RRP12, SNUPN, UNC5C, CDON, ELOVL6, MAGED1, NOMO2, CYP20A1, MCM5, PCDHGC3, EPHA4, ARHGEF1, IRGQ, HDGFL2, FN1, UBXN8, QTRT1, GALNT7, FZD5, COPB2, CLGN, HSPG2, PCSK5, COL4A6

Column: pnas.2519235123.sd02.xlsx-Newly_discovered_mRNAs-Gene_name
Genes (176): UXS1, KCTD17, NRP1, DTNA, ARHGEF1, PLAC1, PARD3B, BCL6B, FRAS1, ADGRL3, FLT1, DLL3, FBLN5, EMILIN2, ARSK, PRR36, GALNT7, BRAT1, CNDP2, SCYL1, SLC33A2, FNDC1, DDX54, CSPG5, UHRF1, SIL1, GPAT3, DPP3, PLCB3, HSP90AB1, BMPER, FZD8, IRGQ, FREM2, COL14A1, UBXN8, ERAP1, DPH2, CRIM1, TMEM132A, COG4, COL4A6, MCM5, COPB2, PGM2, LRSAM1, UTP6, ULBP3, ROBO2, BHLHE40, CDH1, CTSV, NRP2, CILP2, FN1, CLCN5, SMARCC1, NDNF, TELO2, AAAS, PCDHGC4, MAGED1, CITED1, B3GLCT, MEN1, SERPINB6, APLP1, PCYOX1L, CYP20A1, FBN1, NOC4L, LAMA1, UTP14A, OBSL1, LOXL2, MAP7, LEMD3, LAMA4, KRI1, PCDH19, RDH14, FZD7, ELOVL6, UPF1, XAB2, HMBS, COL2A1, ATP1B1, ARHGDIG, LBR, NOMO2, NAA10, POMT1, SEMA3A, GJB2, AP1B1, SIAE, G0S2, ACTN1, EPHA4, RRP1, RRP12, SUSD1, MYBBP1A, ADGRE5, CACNA2D2, SSU72, PODXL, ANKZF1, RAB11FIP1, DIPK2A, SPON1, SART1, CDC45, NAGLU, FZD5, DDX42, TIMM50, SMOC1, LRP10, NID2, ADAMTS3, TMEM214, CLUH, NCAPD2, KPNB1, CLGN, QTRT1, ACE, NOTCH3, MCM7, TSC22D3, IL27RA, EDIL3, AARS1, ANKEF1, IGFBP5, EFEMP1, CDON, HSPG2, UNC5C, SSRP1, F2R, CAND2, TSC2, PPP1R12C, CADM4, CCDC8, TBC1D32, PCDHGC3, FBLN1, POLD1, MPI, NTN1, GAB1, GPC6, UTS2R, PLPP3, PCSK5, ANAPC5, FHOD1, CLSTN3, RANGAP1, FLVCR1, SLC2A4RG, NUDT9, RAD23A, TNC, RBM47, ZNF512B, OLFML2B, HTRA1, SNUPN, SLC12A9, NRCAM, PCDHGA11

Column: pnas.2519235123.sd04.xlsx-OMM-proximal_translatome-Ensemble_Gene_ID
Genes (1031): NFIC, DHCR24, ITFG2, MLLT1, PPP1R37, SKI, PLA2G12A, MRTFA, CDC42BPB, PARP6, ZNF512B, CTDSPL, NISCH, RANBP10, TTC7B, TRMO, CDK5RAP3, BCR, TRIM8, BPTF, IQCE, NUMBL, IRF2BP2, CAPN15, KMT2D, HDGFL2, ATXN1, ERCC3, SLC7A5, CDK10, MAPKAPK3, PPP6R1, TEP1, POLR3E, ZFAND2A, AKT1, FHIP1B, PHC2, MAN1B1, CSNK1G2, BLTP2, PABPN1, ERBB2, CERK, RNF168, PLEC, AMPD2, BRF1, DGCR8, COPS7B, NBEAL2, FOXM1, PPM1F, CRTC2, WNK2, KIRREL1, SREBF1, SNRNP70, FKBP15, MYBL2, JARID2, C21orf58, EPHA2, PCIF1, SFI1, ARAF, SCAF1, SH3BP5L, MTF1, USP36, HPS1, DNM1, AARS2, MFSD12, BICRA, RUSF1, HECTD3, CNNM2, C19orf47, PIDD1, TIAM1, CLIP1, PRR14, SPOUT1, RNF126, PCED1A, GPAA1, RPUSD1, ZNF778, GMIP, CLCN7, GRIPAP1, SMG6, LTBP4, TRIM65, FMNL2, TNRC18, KHDC4, NOA1, PHC3, STARD7, INPP5B, MORC2, RERE, NECTIN1, CHPF2, TRAF3, TNIP1, ZNF182, SAMD1, AGAP1, YDJC, NADK, ULK1, POM121, SMARCD3, RABL6, ANKRD52, LMF2, MAN1A1, PTPRF, ZFYVE27, ATP13A2, PDPK1, CCDC88C, ANAPC2, TRIOBP, KANK2, ACAP3, SYVN1, ENTR1, CLUH, NCOR2, DEAF1, SOX12, ZNF335, GAA, HMGXB3, ZNF212, STK11, PELP1, WDR45B, BAP1, PDE8A, TMUB1, PRKD2, DNAJC14, HSF1, GOLGA1, PTPN3, ABCB8, SNX10, BICD2, AKT2, GPAT4, DROSHA, FOXRED1, USP54, LRP3, ARVCF, SHARPIN, NCS1, TMEM120B, TIMM29, FNDC3B, ZIC2, MBD1, PHYKPL, LEMD2, NOP53, ZNF689, ZNF768, PPARGC1B, DNM2, RALGDS, SLC35H1, TRMT5, TRAPPC10, ZBTB48, AKAP17A, METTL25B, WDR27, PCGF3, DOCK3, MAPK8IP3, SCYL1, PUS1, LIG1, TAF3, RIC8A, SV2A, SEC16A, NCKIPSD, ENTPD6, CEBPZ, NKRF, SNAPC4, CEP89, ENOSF1, WDTC1, ADCY6, SH3GLB2, ERF, PIF1, RAD54L2, KIF18B, STAT5B, SMAD6, CNTROB, THOC5, KLHL22, DIPK1B, PLEKHG2, ABCC5, KIAA0753, TMEM184B, ANKRD10, RTKN, DEDD2, ASPNAT, FAM219A, IQSEC1, ZCCHC9, SLC25A39, PLEKHM2, MAP2K7, LDLR, C19orf44, PHF21A, GMEB2, MXD4, MECP2, AHDC1, MEGF8, ECSIT, BCAR1, MAP3K11, REV3L, MAN2C1, DHX34, MEX3D, PPP1R9B, PIP4P1, PLCG1, ZCCHC14, GTPBP2, RPSA, VEGFA, FPGS, ZBED4, LRP5, ARAP1, UBE3B, DAGLB, SHISA5, AGRN, PPIL2, DENND4B, AKAP8L, TENT4A, CDK5RAP1, SPTSSA, CELSR1, ZFP36L2, HDAC7, MYBBP1A, FUZ, ATP13A1, STK40, FLCN, ASCC2, PRKCZ, MDM4, TRIP6, VRK3, SPTBN2, PGLS, CCNL1, COASY, PLXNA1, PTCH1, INO80, CHD2, CTTNBP2, TNRC6C, GOLGA3, CTBP1, SH2B1, FHIP2A, FOXK2, PAXBP1, BSDC1, PHACTR2, ANKRD27, ERCC2, RECQL4, TMEM94, ZMIZ2, CLCN6, MIDEAS, RPS6KB2, IRAK1, MAN2A2, LAMA5, FASTK, CTDNEP1, ZNF316, DDX41, TUB, TRIM52, SLC26A11, CDK16, MAU2, DVL3, KDM5C, PXDN, MTA1, SYMPK, PIGO, SLC25A23, PGAP6, ZNFX1, CAMTA2, TTYH3, NPTX1, CENPT, RIMKLB, BRD4, KAT2A, IFFO1, PCSK6, RPS6KL1, NUP210, SIPA1L2, HCFC1, DDX17, ACSF3, PKMYT1, ANKS1A, E4F1, SMARCA4, FYCO1, FLT4, RHBDD3, AP5B1, CDIPT, KDM5A, HOXB3, SLC25A22, MYO9A, PTPRU, TULP4, RREB1, IMPDH1, ASXL1, MYH14, ANKIB1, TTC3, TNPO2, PNKP, ACP6, HACL2, NOL6, BRD1, ADCY9, RANBP3, TBC1D10B, LAMA3, NUBP2, FANCG, ULK3, ZFHX3, TRAK1, AXIN1, TSHZ1, ZDHHC8, FAAP100, KIAA0930, PLAGL1, INF2, PPP1R12C, MED13L, BAG1, SPEN, PHKG2, SLC4A2, PYCR2, LETM1, CC2D1A, AGO1, TFE3, RC3H1, PHLPP2, LZTR1, ZKSCAN1, UBN1, SLC75A1, CDC42EP1, CEBPB, CEP95, SGSM2, SZT2, FBXW5, RNF44, EXT1, RRP12, FAM168B, TBC1D2B, ATP9A, VPS4A, ARFGAP1, NCLN, WDR59, VPS51, FLYWCH1, CLASRP, UBP1, AGPAT4, DIP2A, TYSND1, ZNF445, CTNS, SLC41A1, CELSR3, GLI3, SNX8, GPN2, TCF4, RBM33, ATG9A, MAP7D1, PHF2, CSPG5, TRMT2A, VASP, EPHB4, DMPK, MRI1, FZD8, EIPR1, FKBP11, FUBP1, GOLGA4, TBC1D9, FANCA, MEF2D, SLC35D1, SCARF2, TBC1D32, SNX29, OTUD3, ZNF263, SESN2, PPP6R2, MECR, GIGYF1, AUTS2, TTLL5, AP3D1, RBM20, PVR, DOT1L, PCNX3, TAF4B, TAOK2, GBA2, ASB6, SEMA4D, MAN2B1, DDX55, FBXO42, CHTF18, WDR62, SELENON, POLD1, FAM171A1, GRK6, TAF6, SCMH1, MINK1, NDST1, DNAH17, IRGQ, SIPA1L3, INTS11, DCAF12, AHI1, EN2, LRSAM1, L3MBTL2, KDM6B, RBM15B, SGSH, XAB2, MTCL2, MGAT4B, TBX1, QTRT1, ZNF703, CTDSP1, RARA, HPS5, ZSCAN29, WIZ, JUND, FBXO31, B4GALT3, PCNX2, DCAF4, FAM3A, BCAT2, CYTH1, PABPC1L, UBALD1, CHD3, TRMT1, PKP4, ANO8, NPLOC4, WDR55, ARID3A, MAPKAP1, ANKMY1, HECTD4, DUSP7, AMBRA1, ESRP2, RHOT2, EFNB2, VAC14, SLC66A2, AKAP10, FAM193A, TCF3, LIMK1, ARHGEF11, PASK, ABCA2, TSEN54, SYP, FBRS, CABLES1, MATCAP1, TROAP, UNC5B, GIT1, PLXNA3, PTPRS, TRABD, IFRD2, ANKRD40, CERCAM, ZC3H4, LTO1, TMEM250, MAVS, BRD9, BCKDK, ZDHHC3, DEF8, PPP1R13B, DGKD, CAMKK2, MGRN1, FAM171A2, POC1A, TJAP1, ACAD8, XPO6, ABL1, ASAP1, XRCC2, SRGAP2B, GMPPB, PREB, NCAPH2, KIFC2, MYO9B, CARS2, STK25, TWNK, IQGAP3, STK10, XYLT2, C1orf35, URI1, NOTCH3, DNAJC25, ZNF598, KIF1C, MTSS2, PLCB3, SLC35B4, ADGRL1, MARK2, KMT2B, ZNF282, TLE3, EHBP1, ZNF592, PIM3, NCKAP5L, PGS1, ABHD12, RNPS1, GSE1, RPAP1, SFMBT2, ZXDC, PPP1R14B, ANKRD13C, PISD, GAS1, USP20, BAIAP2L1, TTLL12, TRMT44, ELL, GBF1, SLC9A1, BRAT1, MCRIP1, ZBTB7A, TRIO, DIP2C, GPR108, PIP5K1C, REXO1, FAM204A, OGFR, PFKL, HAUS5, JRK, CECR2, ZYG11A, SUN2, ARL10, SSH1, NCBP3, EHMT1, CRTC3, CNOT12, GRAMD1A, SGSM3, RUBCN, BAZ2B, CENPB, MBD2, DBF4B, GGT7, MZT2A, E2F1, CSNK1D, POM121C, PHF8, ATN1, NSMF, ZNF34, SAMD4B, TM9SF4, TBC1D16, EPN1, IBA57, ATG2A, KRI1, ANKS6, MAP2K2, DUS1L, PHF12, NKTR, AKAP8, NOP2, EEF2K, ZZEF1, AMFR, TAB1, ZBTB40, MAP3K21, CUL7, NIPAL3, FAM193B, FKRP, ZDHHC16, KLC1, MCM3AP, KCTD15, SNX13, SLC26A6, ZKSCAN5, ARHGDIA, NSD2, AGPAT3, LTBP3, BPNT2, UCK1, DHX37, FBXL19, AGAP3, PKD1, CIC, CPAP, TSPYL2, FLAD1, SUGP2, DUS3L, ZNF444, ACAD10, DDIT3, SLC38A10, DDX11, HP1BP3, SRA1, KDM4B, KATNB1, CREBZF, YIPF2, SLC43A1, PRR12, KLHL21, MAFG, SLC23A2, GNA11, SETD1B, TRIM11, EIF2AK4, INTS15, CARD8, STX16, KIF7, CBX6, LRP10, EXOSC6, HDAC5, ABCA3, EIF4G3, TPGS2, FGFR1, NLGN2, TCF25, CCNL2, MBD3, TSC2, GON4L, PWWP3A, GRB10, POU4F1, MYBL1, GRK2, PKN1, ZFTRAF1, SLX4, ATP11A, JAG2, LONP1, NPHP4, KEAP1, TONSL, BRPF3, UBE2J2, FBXO9, KIAA0319L, TCTN2, FHOD1, SLC29A2, PPP1R15A, SLC35F5, MAP3K3, TNK2, DGCR2, TRAF7, DPH7, GATD1, SELENOO, SLC6A8, NACC1, ACACB, ALG12, USF2, ZC3H7B, MAPK6, DENND5A, C6orf62, KIF1A, SIK3, CYTH2, SLC29A1, MRNIP, PLXNB2, RAD52, STRN4, BOP1, MICAL3, GGA1, PPRC1, IPO13, STRIP1, NELFB, NAXD, WDR90, GATA2, RNF10, KANSL3, MIDN, MEN1, NPRL3, TRIM41, ABCD4, PKN3, PACS2, DDX51, FBXL18, CC2D1B, MGAT1, FBXW7, AKT1S1, UBTF, UBXN6, SLC27A4, B4GALT2, MAST2, INPP4A, RAPGEF1, KDM2B, DAB2IP, ATXN7L3, MAD1L1, ZNF746, RPTOR, TBC1D14, LGR4, RAB34, RAF1, HOMER2, MPRIP, POLG, FURIN, CIZ1, CPSF4, CEP164, NT5DC2, KRABD3, BRSK2, RNF149, PLEKHH3, RSRP1, MTHFSD, TOP3A, BAHCC1, NME3, DPP9, PI4KA, DYNC2I2, LRP4, STX10, ARFGAP2, WDR4, ESPL1, CAMSAP1, TUBGCP6, INPP5E, GCN1, ANKRD11, CNNM3, TMEM63A, NOLC1, BECN1, FBXO46, PLCXD1, CSK, GTPBP3, BRPF1, DZIP1, IGF1R, PITX1, PAK4, DVL1, ZDHHC7, RUSC1, FBRSL1, PER1, QSOX2, GUSB, NIBAN2, GGA3, HECA, CAMKK1, METTL1, CDCA5, FGFR3, PLEKHH1, TMEM115, CSNK1E, TMEM259, RNF123, ZNF74, ZSCAN25, WDR37, PLCD3, ST3GAL2, PSEN2, TAF1C, LDB1, NADSYN1, POMT2, CPSF1, ZFYVE26, SMO, KCTD1, PFKFB3, MYO18A, MICALL1, ADISSP, TTC28, FAM53C, ERICH1, OBSL1, SREBF2, TBC1D13, KLF9, UBXN11, ADCY3, POMT1, ADCK2, LMNB2, RCC1L, CEP250, ZNF142, ACTR1B, MIEF1, EVL, ATAD3B, RECQL5, NCOR1, CEP170B, MSL1, BTBD2, POLRMT, KLHDC4, INPPL1, EXOC7, RFX1, NEK4, REPIN1, CIT, EMC9, SIRT7, LAMTOR5, CHFR, SNX11, TELO2, CCDC85C, ZMIZ1, ABCC10, TPRA1, RRBP1, DNAJC5, TET3, SLC19A1, ADAT2, CABIN1, INTS1, ANKRD54, ADAM15, ZNF646, PCSK7, SCAP, CAND2, RNF40, SBF1, SMG5, SH3PXD2A, OTUD7B, UNK, DMWD, ZNF721, ZDHHC6, TICRR, TYK2, TXNDC11, GPC1, GAK, PRKRIP1, TTL, TBC1D9B, RBM5, KDM2A, NOTCH1, NEURL4, HOXD11, KLC2, HES4, MADD, RAPGEF2, RCCD1, NLE1, POFUT2, ARFRP1, RIPK4, RBSN, SLC9D1, SAMD11, KMT2C, MOV10, ZNF496, NR2F6, AMDHD2, MAPK12, MIIP, SMPD4, DENND1A, TSC1, SATB2, HIPK2, EZH1, ZSWIM8, MKNK2, POLE, RMDN3, RAI1, KMT2A, CCDC57, ATP8B2, ANKLE2, RPS6KC1, PIEZO1, DST, TMEM161A, AGBL5, PTGES2, SENP6, SETD1A
